Gene lists read by software from the paper's tables and supplementary files (Rummagene). Names were converted to human gene symbols, whatever the organism studied; row order is not kept.

Genes (159): ESX1 POC5 ADM2 GLS CARD10 SYCE3 BTN3A1 HRH4 TDRP MID1 PASD1 GCLM BTBD18 PPP1R3C NAE1 VPS45 CNTN6 ASNS OXNAD1 PLPP2 PRKAG2 FOXD4L5 ZKSCAN5 STEAP1 CCDC7 TMEM184B HYDIN LTBP1 ATCAY NOC4L IQUB FOXP2 ZRANB3 AAK1 EDA CTXN3 VPS25 LAIR2 SREBF2 ZNF404 DMRTA1 NPSR1 NDUFA8 HBQ1 EFNB2 CYP2R1 KCNN3 TMEM204 SLC25A51 HOXB6 DCAF4L1 ZCCHC18 MBTPS2 OCLN MGAT5B C2CD4C NAPA ABCA1 GK H2AC14 ANO1 AKR1E2 CTLA4 PDHB HPF1 SPMIP4 PMEL RDH5 ARMH1 GOLPH3 MFNG OPA3 ZNF596 RGL2 ANG BIRC6 MOXD1 DGKG CNBD2 DSG3 RBM41 WDR37 ASPNAT CHCHD5 GSDME OAS2 EMC1 BOP1 MACF1 BEX5 PLXNA4 ADPGK RBM26 HLTF PRMT2 RNF170 ZNF460 MAGEL2 ABCE1 FIBIN IGSF10 SGMS1 ATXN7L2 PIGU CCDC127 CBY1 CD109 HNF4A PSMB2 SPPL3 RNF151 CAPN8 IL10 FAM174A TTC34 TELO2 NXPE4 NABP1 ATP2B1 CIMIP2C FA2H AVPI1 SLC35D4 TAF3 MAEA ZNF257 CKM PCDH8 CNGA4 ZNF517 BTBD1 PTPRC ANO6 GASK1B OR52I2 PTPRQ DCBLD1 LPAR1 LAPTM5 FAT2 MIA3 BOLA1 H2AC12 TLR9 PRR13 KAT8 C14orf180 OR5B3 CSNK2A2 KCNE1 KIAA0825 ABHD17B MBTPS1 ARL6IP6 FNDC8 TAGAP SLC38A8 SALL4 STAM2
Column: 41467_2019_9681_MOESM3_ESM.xlsx-Top_p_0_01-SCAP
Caption: performed genome-scale CRISPR knockout (GeCKO) screen. We mutagenised the HAP1 cells with the GeCKO v**2**  Supplementary Data 2

Genes (918): IQUB NFATC1 PIGU GPR132 FOXC2 SUPT4H1 ALDH3A2 ADGRA3 ZBTB7C CANT1 ABRAXAS2 KIFC1 ZNF326 LATS1 RNFT2 RBM6 GPR173 KIFAP3 AKT3 TLR9 ARL6IP6 WASF1 FAT4 BMAL1 MROH8 NOXO1 SDHAF2 TM4SF18 PTPN5 ENKD1 HPF1 AMFR OR2L2 KLHL40 RIPK4 MIPOL1 KIR2DL4 CRYM ZIC2 NXPE4 TDRP SERPINE3 SIX1 RBM18 SGMS1 ITGB7 MIA3 RUSC2 PSAT1 ORAI3 LTBP1 SNU13 PDE1B HOXD10 TSC2 RESF1 GPR3 CABP5 GATAD1 OPN4 RIPK2 H3C3 MFSD1 OARD1 S100A1 HTR2B SLIT1 OSGEP NMNAT3 LHFPL3 MGAM SLIT3 TAGAP DGUOK KLHL17 DPEP3 HBQ1 CD86 STK11IP DTNA IL10 TMPO OR5L2 PLXNA3 TEX15 EIF2AK1 POC5 PNMA1 QTMAN KCNE1 SOCS1 MIDN RHBDL3 PFKFB3 ACRV1 C2CD4C APP SMO EFNA5 GRIK1 PLA2G4C USP43 PGD ADCK5 POMT2 CYTH3 ZNF257 DDAH1 SPATA31D3 ERCC6 GOLPH3 ZCCHC18 OSTC PLPP2 PCSK1N RPS2 ZFP62 ZDHHC2 METTL3 ZFYVE21 MAML3 ARMH1 PLCZ1 STX11 PLOD1 CYP4F22 STRA6 RAC1 SGCG RPUSD1 CSNK1A1 ATP1A1 SLC25A44 SCN3B FAM219A PLPPR5 CFAP92 RAB40A SLC24A1 S100A14 RSPH10B2 EXTL2 ACTL6A CRYZL1 DAGLB DNAJB9 ATP6V0D2 DCAF4L2 COQ4 OPA3 SLC16A13 GPBP1L1 BTN3A1 OR52I2 ADCYAP1 HLA-DOB TNKS FERMT2 GALNT11 AVIL PDHB TRIM11 GFRA2 PDZK1IP1 ARL8B PIAS4 ADPGK NFKBIE RNF224 E2F4 KTN1 VAT1 ESCO2 MBTPS1 MANSC1 KCNH4 CAMSAP3 BRD7 SCRN3 OC90 GLUD2 SPMAP1 CCDC184 NOX3 DPF2 FUCA2 DNAJB2 STK31 PTPN1 OR2A4 RASGRP2 TAF3 CST11 PTGES3L-AARSD1 ULBP3 GMEB1 CNGB1 CCDC7 CYP2R1 OAZ2 GJB5 GLG1 PEX39 BANF2 MFNG ABCE1 SC5D DDX19B HOXA4 SLC15A3 CYSRT1 GNB4 SAPCD1 GRK5 ZNF524 REC114 OR2G2 IFNLR1 PPP1CA PRPH PASD1 CEP192 ATAD3B SYCE3 LAIR2 DRICH1 SIGLEC9 SLC28A3 CHMP4B SLC25A15 BTBD1 HCST PCDHGA6 SHROOM2 TAAR2 PTGDR SULT1E1 GALNTL6 VTA1 SERPINA11 ALDH3A1 HOXD13 TFR2 ABCA8 FAT2 CFAP47 ATXN7L2 ZNF570 SUFU RMI2 LEPROTL1 PARVG DNAJC7 MS4A6A CARD10 FRMD1 PCBP4 MYOD1 PRM3 SERPINA7 GRTP1 TAF1D PCDHB3 YBX3 ZKSCAN5 ZNF428 ICMT ACAD10 CCT3 GLS MOXD1 SPMIP4 MS4A7 KLF5 ZNF596 TBC1D32 FUBP3 ZNF101 GPR33 PPP1R14B TEKT1 TAAR8 CRYGB NUTM2F FAM76B SNX10 TCAF1 ATG3 CLDN9 RBBP6 ANG EXTL1 RNF170 TTC34 EOGT RFPL4B GMCL1 ATP2B1 GOLGA4 CABS1 OR2S2 DEUP1 TSPAN19 FAM153A RSL1D1 IFI16 CCDC106 BMP6 MRPL30 TARS3 ZNF517 GPR107 GASK1B GLB1 PTP4A3 SPPL3 ZNF492 ADM2 DCAF8L1 GATA6 C2orf72 MAEA ZRANB3 PDHX CSNK2A2 JMJD8 MGST3 BIRC6 PRR13 KIF5B RGL2 PDIA4 CEP78 FAM174A KRTAP2-2 TM4SF19 WDR37 TMEM67 CP GOLM1 FRYL PANX2 TRMT9B DSCAM STRIP2 CYP46A1 TMED5 RNF125 ZNF33B P4HTM SYPL1 SLC30A6 FEZF2 MRPL32 CD109 CLCA2 DMRTA1 HTR4 PLXNA4 CPED1 PDLIM2 ZNF816-ZNF321P RNF151 LRIG1 FOXD4L5 RBM33 TNNT2 C4orf17 SRRM4 ARL4C MPC1L ITGA2 OR5K1 VPS51 SULT1B1 SLC68A1 CDCA7 KCTD8 ERICH6B KCNA3 FREM1 MEP1A CHCHD5 INPP4B UNC5D PSMG1 RUSC1 SLC6A6 CFAP61 GARRE1 CMSS1 LOXL3 ZNF43 PCDHB1 DNAAF19 LGALS9B LAPTM5 KIF4B RBM26 RUMY2 OLA1 EQTN SLC35D4 PTRHD1 ANTXR1 SLCO6A1 PSMB2 GANAB TICRR OR6F1 EFNB1 KRTAP10-2 BOLA1 OXLD1 HYDIN SEC31A NOX5 SEPTIN11 ANKRD13B TWF2 MID1 CDK2AP2 BCL9 FAM110B SPATA17 INO80 NAXE NAGLU CYTH4 CCDC89 VPS45 DUSP4 NKAIN2 SMARCA5 SNRNP27 GREM2 FIBIN OR2L8 PMS1 SLC26A3 SLC25A3 OR5M10 AHCYL1 MRE11 C19orf81 HOMEZ H2AC14 SUPT3H HOXB6 C2orf78 SREBF2 STEAP1 NEK8 SFT2D1 ATAD3C PLN AKR1A1 KIAA0825 SELENBP1 ABHD16B HAX1 TMEM87B ZNF30 ZNF76 ADAMTS10 NECTIN2 ST6GALNAC4 KCNN3 DCBLD1 BHMT ELOA AAK1 SYT6 GLT6D1 FILIP1L OR13C5 CEP128 ARHGAP33 CPZ KCNMA1 GSDME CETN3 PKLR FBXO45 MACF1 SLC38A8 CPNE8 HMCES NPRL3 ARHGAP19 RPS6KA2 IFT27 STAM2 ZDHHC1 CAMK2D ATXN1 FLRT2 COX7A2L JMY CRHR2 DEPDC1 TLCD3A TSNAX PIK3C3 LRRC58 HNRNPR OR13A1 HTR3C G3BP1 COL5A1 EFCAB6 OAS3 CACNA1D TEX11 NKAIN3 MYL7 CCDC127 BLVRA PRSS3 C14orf180 CHST1 GK PGBDF POLR2K CLDN2 HNF4A OLFM4 CIMAP3 PXDNL BCAR3 COXFA4L2 FNDC8 VPS33A KLHL32 RIDA DCAF6 ZFP41 DCAF4L1 LPAR1 IL2RG SMPDL3A GOLPH3L PEX11A APOLD1 TMEM204 CRYL1 GIN1 EIF3G CMTM7 TRIM14 ANKRD1 SLC35E3 USP17L24 PPP1R3C UNKL CHRM2 FOXP2 DRAM2 CCL28 PCDH10 GPR142 CIMIP2C C7orf57 OAZ3 PRMT2 NOC4L MS4A5 LYZL6 BEX5 RAB10 GTF2F2 IRF2 CIRSR NR2F2 CYLC2 IGSF10 NR1H2 HEPACAM2 IMPA1 POMP SPATA7 PBX4 STOML3 HAS3 SKIC8 LGALS8 HOOK2 IDE NABP1 NLRP8 SYNCRIP AVPI1 CDC25C GMNC RPL26 PRDX3 PDIK1L FIP1L1 STRBP ADGRF3 BACE1 ASNS BRPF3 QRFPR OPN1LW ZNF514 GCLM LRRC57 CAVIN4 OCLN POLDIP3 SLC43A1 GAPDH ABHD17B GEMIN4 SMARCAL1 TULP2 DSC2 SELENOH ENOX1 INTS4 KCNQ5 CC2D2B WDR74 DIAPH3 GNGT1 ALDH1A1 MRTFA PTCD1 CDC50A GK5 PRKAG2 FOXP4 NPSR1 SRA1 PIK3R2 ELOVL2 ZC2HC1B ANO1 CMPK2 TMEM176B NDUFA8 LIN7B DEFB112 UGT3A2 ABCA13 ARHGEF35 OR8K1 DAW1 ZFAT OXSR1 LGR5 APBB1 ATP6V1F SPANXN1 CDHR3 WFDC6 CLUL1 NMT1 ASTN2 SLC2A3 DYSF FADD SLC26A2 ZBTB33 GDF11 S100B ADAMTSL5 CRYBB2 ASPNAT PSMD10 UGT2B28 PDIA3 DHH SLC43A2 MMAB CBY1 PFDN2 SLC22A13 MSL2 KCTD1 ESX1 RFK TMEM184B GRXCR2 MGAT5B FAT1 SERPINB1 MYL12B PNMA8B ZNF460 RIOK1 PPP1R11 CTDNEP1 PTPRQ LCE3E TMEM109 EFCAB9 CHST9 PCDHA5 CBR4 NAP1L1 MBNL2 ZC3H10 PTPRC ZNF404 CCDC59 IFITM1 ENTPD7 WDR93 CAPN8 ARCN1 ELL3 H2AC12 DDAH2 PVRIG MAPKAPK2 DGKG PNPLA8 ERN1 RGS1 PPP1R16A PSPC1 HOXB5 DEGS1 PIGQ EIF3E KRTAP4-5 TANGO6 APEX2 HRH4 AKR1E2 OXNAD1 LILRA2 PRDM7 OR5H2 CUL2 MAGEB3 GXYLT1 HADHA UTP11 PMPCB MLIP COX4I1 SLFN5 PCSK9 NLGN2 ADAM20 INTS11 SLC14A2 CCL3L1 MBTPS2 SPATA31D4 DOLPP1 C11orf71 KRTAP16-1 MYEF2 ZDHHC3 TXNIP KIAA1210 LRPAP1 CYBA PCDH8 KRTAP4-7 CLIC5 MARK2 MCRS1 ANKRD11 URAD ARID1B SAMTOR UHRF1 KAT8 VCP IFNA21 ZNF267 BTBD10 PWP2 PDXP TRIM32 AP3S1 ARHGAP23 ACSBG1 OR6C4 MED13L NEXMIF MLKL DNAJC10 NUDT7 CFAP36 GLRX3 SEC24A LSS AMELY MAGEL2 DXO RBM41 MPHOSPH6 PPP1R36 SH3GL3 ABCC2 ANO6 KRABD3 CCNP ZSCAN2 AARSD1 CSRP2 PRRG4 SF3B1 EDA SAMD5 ATOX1 NAE1 DHTKD1 LGALS1 HLTF HNRNPD DCAF11 SSMEM1 GLOD5 TRIM27 ABCA1 SALL4 CYRIB PDE6D GPX6 FAF1 CNTN6 CREB3L4 STH RCN1 RTL1 IPMK TUT1 GPR179 IQSEC2 VPS25 RGPD2 CTLA4 LTBP2 HEXA C10orf105 ATP6V0E2 GRIN3B BOP1 SLTM BGN IL22RA1 NAPA KHDRBS2 HIF1AN AMBN ARL4A EMC1 CRYGN IL17RD CEP89 SOX12 OR10G3 OAS2 CHRNA10 TMEM160 RASGEF1A CTXN3 TRPC1 MOB3B FAU DNAAF10 ZNF727 DNAJB7 PPP1R7 APBB3 PAGE4 UBC PMEL KRTAP10-5 UTP6 TNRC18 FA2H RDH5 SPINK13 ADGRG4 MBOAT4 USP4 UBE2D2 FBXL6 HABP4 SLC25A51 EFNB2 ZNF354C ZC3HAV1L TPP2 FBXO24 LYSET CARD6 BTBD18 NTN5 KEAP1 TELO2 FHIP2B EFR3B MAGEB17 ATCAY KIF9 CKM PTPDC1 CNGA4 ANGPTL4 OR5B3 EVA1C ASPHD1 DSG3 FANCD2 STK35 HSPB6 LYRM1 ADRA1A CNBD2
Column: 41467_2019_9681_MOESM3_ESM.xlsx-Top_p_0_05-SCAP
Caption: performed genome-scale CRISPR knockout (GeCKO) screen. We mutagenised the HAP1 cells with the GeCKO v**2**  Supplementary Data 2

Paper: PMC6491561
